Paper: PMC5557548
Gene lists read by software from the paper's tables and supplementary files (Rummagene). Names were converted to human gene symbols, whatever the organism studied; row order is not kept.

Column: pone.0183155.s007.xlsx-FFPE-Unnamed_15
Caption: Ct and normalized expression values of individual data points.Excel file containing RT-PCR data related to Fig 1A–1C; Fig 3A–3C and Fig 5A–5C.(XLSX)  Click here for additional data file
Genes (13): F11 UBA7 ATP5PF F12 F8 F7 F5 F3 F10 F9 F2 USE1 CENPX

Column: pone.0183155.s007.xlsx-Fresh_frozen-Unnamed_11
Caption: Ct and normalized expression values of individual data points.Excel file containing RT-PCR data related to Fig 1A–1C; Fig 3A–3C and Fig 5A–5C.(XLSX)  Click here for additional data file
Genes (13): F8 F11 ATP5PF HMX1 F3 USE1 F12 F7 RLN2 F2 F10 F9 F5
